Paper: PMC12859940
Gene lists read by software from the paper's tables and supplementary files (Rummagene). Names were converted to human gene symbols, whatever the organism studied; row order is not kept.

Column: 12931_2025_3467_MOESM1_ESM.pdf-0-Gene; 12931_2025_3467_MOESM1_ESM.pdf-1-Potein
Genes (6): B2M CD74 GAPDH HLA-DPA1 HLA-DRA MAPKAPK5
